Paper: PMC9574492 (part 3 of 7)
Gene lists read by software from the paper's tables and supplementary files (Rummagene). Names were converted to human gene symbols, whatever the organism studied; row order is not kept.

Column: CTM2-12-e1084-s002.xlsx-Sheet1-Unnamed_139
Caption: obtained using a Keyence BZ‐X700 microscope (Keyence, Osaka, Japan). For antibody information, see Table **S1**  Supporting Information  Click here for additional data file
Genes (14): ACTN4, ADAMTS8, CARTPT, CCDC74A, CPLX2, GLI3, HLA-F, JUP, NDFIP1, NME4, RPL35A, SACK1C, STK38, TPD52

Column: CTM2-12-e1084-s002.xlsx-Sheet1-Unnamed_140
Caption: obtained using a Keyence BZ‐X700 microscope (Keyence, Osaka, Japan). For antibody information, see Table **S1**  Supporting Information  Click here for additional data file
Genes (12): CCDC88A, GLIS2, LPCAT2, LSM11, PFDN5, PRDX6, RHOV, SHROOM1, SOWAHA, STK24, TMEM192, UCHL1

Column: CTM2-12-e1084-s002.xlsx-Sheet1-Unnamed_141
Caption: obtained using a Keyence BZ‐X700 microscope (Keyence, Osaka, Japan). For antibody information, see Table **S1**  Supporting Information  Click here for additional data file
Genes (12): ASXL2, BMPR1B, CCDC89, CCND1, GLRX, HEMK2, IL33, INPP1, NUAK1, RPL36, SPINT2, STAT6

Column: CTM2-12-e1084-s002.xlsx-Sheet1-Unnamed_142
Caption: obtained using a Keyence BZ‐X700 microscope (Keyence, Osaka, Japan). For antibody information, see Table **S1**  Supporting Information  Click here for additional data file
Genes (13): AFF3, CCND2, GMIP, HACL2, MLPH, PLAAT5, POLR3G, RPL13, RPS29, STARD3, TPCN2, TRAF5, YPEL3

Column: CTM2-12-e1084-s002.xlsx-Sheet1-Unnamed_143
Caption: obtained using a Keyence BZ‐X700 microscope (Keyence, Osaka, Japan). For antibody information, see Table **S1**  Supporting Information  Click here for additional data file
Genes (13): CCDC144A, CD37, CRYM, GAPDH, GNG2, IER3, KCNMA1, LYLDT1, MFNG, NUDT4, PSD, STARD10, TLCD4

Column: CTM2-12-e1084-s002.xlsx-Sheet1-Unnamed_144
Caption: obtained using a Keyence BZ‐X700 microscope (Keyence, Osaka, Japan). For antibody information, see Table **S1**  Supporting Information  Click here for additional data file
Genes (14): ATP6V0A4, CD101, CD46, GPC3, GPC6, GPR155, NOP53, PRR15, RECQL4, SENP1, SSRP1, SYAP1, TOMM7, TSPAN15

Column: CTM2-12-e1084-s002.xlsx-Sheet1-Unnamed_145
Caption: obtained using a Keyence BZ‐X700 microscope (Keyence, Osaka, Japan). For antibody information, see Table **S1**  Supporting Information  Click here for additional data file
Genes (14): CD59, CDAN1, COL5A3, EIF2S3, FBXO43, GPR68, RBL2, RNF17, RPL34, SCNN1A, SEL1L3, SNX22, SSNA1, TXNDC16

Column: CTM2-12-e1084-s002.xlsx-Sheet1-Unnamed_146
Caption: obtained using a Keyence BZ‐X700 microscope (Keyence, Osaka, Japan). For antibody information, see Table **S1**  Supporting Information  Click here for additional data file
Genes (14): ANLN, CAV2, CDC14B, EPGN, GPHRB, HSPA8, ITPRIPL1, NANS, NEBL, S100A16, SACK1E, SGTB, SRI, VDAC1

Column: CTM2-12-e1084-s002.xlsx-Sheet1-Unnamed_147
Caption: obtained using a Keyence BZ‐X700 microscope (Keyence, Osaka, Japan). For antibody information, see Table **S1**  Supporting Information  Click here for additional data file
Genes (13): BHLHE41, CDK3, ERBB2, GDPD5, GGA2, GPX1, GSTM3, IFI6, LARP1B, RASGRF2, RNF128, RPS28, SRC

Column: CTM2-12-e1084-s002.xlsx-Sheet1-Unnamed_148
Caption: obtained using a Keyence BZ‐X700 microscope (Keyence, Osaka, Japan). For antibody information, see Table **S1**  Supporting Information  Click here for additional data file
Genes (14): ALCAM, ARL4D, CCNL1, CEMIP, GTF2E2, HDHD5, HMGN1, ILF3, LRRC75A, MYC, PTTG1, RPS8, SPTSSA, STARD4

Column: CTM2-12-e1084-s002.xlsx-Sheet1-Unnamed_149
Caption: obtained using a Keyence BZ‐X700 microscope (Keyence, Osaka, Japan). For antibody information, see Table **S1**  Supporting Information  Click here for additional data file
Genes (13): AURKB, CEP170, FAM107B, GXYLT2, MCFD2, RAB3B, RPL4, SERPINE1, SLF1, SPPL2A, TTLL7, TUBA1C, ZNF483

Column: CTM2-12-e1084-s002.xlsx-Sheet1-Unnamed_150
Caption: obtained using a Keyence BZ‐X700 microscope (Keyence, Osaka, Japan). For antibody information, see Table **S1**  Supporting Information  Click here for additional data file
Genes (14): CD46, CEP350, GJB1, GLS2, HAPLN3, INHBA, MPP3, MT-CO3, PRKAR1A, RND3, RPSA, SHCBP1, SPNS2, TIMP1

Column: CTM2-12-e1084-s002.xlsx-Sheet1-Unnamed_151
Caption: obtained using a Keyence BZ‐X700 microscope (Keyence, Osaka, Japan). For antibody information, see Table **S1**  Supporting Information  Click here for additional data file
Genes (14): CCND1, CEP70, CSMD2, DHRS3, FGFBP1, GNAZ, PLPP1, PUDP, RPL15, RPL26, RRM2, SEC63, SECTM1, SPINT1

Column: CTM2-12-e1084-s002.xlsx-Sheet1-Unnamed_152
Caption: obtained using a Keyence BZ‐X700 microscope (Keyence, Osaka, Japan). For antibody information, see Table **S1**  Supporting Information  Click here for additional data file
Genes (14): ADPRM, CEP85L, E2F2, EEF1D, FAT3, HEBP2, JUP, LAMB1, MCCC2, PHYKPL, PLEKHB1, RPS4X, SPHK1, SRRT

Column: CTM2-12-e1084-s002.xlsx-Sheet1-Unnamed_153
Caption: obtained using a Keyence BZ‐X700 microscope (Keyence, Osaka, Japan). For antibody information, see Table **S1**  Supporting Information  Click here for additional data file
Genes (14): C11orf96, CD59, CEP89, DLG5, HELZ2, IL6ST, PEBP4, PRKAB2, RAB1B, RPS19, SP8, TGFB1I1, TNFRSF13C, VSIG2

Column: CTM2-12-e1084-s002.xlsx-Sheet1-Unnamed_154
Caption: obtained using a Keyence BZ‐X700 microscope (Keyence, Osaka, Japan). For antibody information, see Table **S1**  Supporting Information  Click here for additional data file
Genes (13): ABHD3, CERK, CHCHD10, COPB1, HENMT1, KRT9, MT-CYB, NAPA, NTF3, PNRC1, RASGRF2, SAA2-SAA4, SP1

Column: CTM2-12-e1084-s002.xlsx-Sheet1-Unnamed_155
Caption: obtained using a Keyence BZ‐X700 microscope (Keyence, Osaka, Japan). For antibody information, see Table **S1**  Supporting Information  Click here for additional data file
Genes (14): BIRC3, CCDC174, CFI, DLL1, EXO1, GCNT2, H2BC21, ISG15, MT-CO1, RPS27, SLC51A, SOX9, TMEM131L, ZFPM2

Column: CTM2-12-e1084-s002.xlsx-Sheet1-Unnamed_156
Caption: obtained using a Keyence BZ‐X700 microscope (Keyence, Osaka, Japan). For antibody information, see Table **S1**  Supporting Information  Click here for additional data file
Genes (14): BTF3, CHCHD7, CHRNB2, FSCN1, GSTK1, HMCN2, PCYOX1, PIGR, PRX, RIC3, SLC1A5, SNRPB, SOX2, WNT10A

Column: CTM2-12-e1084-s002.xlsx-Sheet1-Unnamed_157
Caption: obtained using a Keyence BZ‐X700 microscope (Keyence, Osaka, Japan). For antibody information, see Table **S1**  Supporting Information  Click here for additional data file
Genes (13): ADARB1, CHD4, CILP2, ENAH, FBXO32, HMGCS1, IGFLR1, MDK, RPS24, SMIM14, SOX13, ST6GAL1, TGM1

Column: CTM2-12-e1084-s002.xlsx-Sheet1-Unnamed_158
Caption: obtained using a Keyence BZ‐X700 microscope (Keyence, Osaka, Japan). For antibody information, see Table **S1**  Supporting Information  Click here for additional data file
Genes (13): AP3B2, CCDC3, CCN1, CDHR3, CHD9, ENO1, HMGN5, PARP9, RBPMS, RPL6, SLC12A2, SLC15A2, SORL1

Column: CTM2-12-e1084-s002.xlsx-Sheet1-Unnamed_159
Caption: obtained using a Keyence BZ‐X700 microscope (Keyence, Osaka, Japan). For antibody information, see Table **S1**  Supporting Information  Click here for additional data file
Genes (14): ADRA2C, ARHGAP45, CHI3L2, DPYSL5, EZR, GOLM2, IFI16, IL12A, KCNN2, KLF6, OPTN, SLC12A7, SORBS2, TEK

Column: CTM2-12-e1084-s002.xlsx-Sheet1-Unnamed_160
Caption: obtained using a Keyence BZ‐X700 microscope (Keyence, Osaka, Japan). For antibody information, see Table **S1**  Supporting Information  Click here for additional data file
Genes (13): ARL6IP5, CHMP1A, HES4, HNRNPUL1, KIF13A, LRRC4, MCM5, NOCT, PCDH7, PLPP2, RCAN3, RPS20, SON

Column: CTM2-12-e1084-s002.xlsx-Sheet1-Unnamed_161
Caption: obtained using a Keyence BZ‐X700 microscope (Keyence, Osaka, Japan). For antibody information, see Table **S1**  Supporting Information  Click here for additional data file
Genes (14): ALDH9A1, CDH5, CLASP1, EIF4B, HOXD1, PTTG2, RALY, RPL6, SOCS6, TES, TOB1, TRIM7, TRPM8, ZNF671

Column: CTM2-12-e1084-s002.xlsx-Sheet1-Unnamed_162
Caption: obtained using a Keyence BZ‐X700 microscope (Keyence, Osaka, Japan). For antibody information, see Table **S1**  Supporting Information  Click here for additional data file
Genes (13): AMOT, ANKRD37, C7orf25, CLCN5, DSC3, ELOC, HS6ST2, KIAA1217, LRCH2, PLEKHB1, SOCS4, THSD1, TMEM40

Column: CTM2-12-e1084-s002.xlsx-Sheet1-Unnamed_163
Caption: obtained using a Keyence BZ‐X700 microscope (Keyence, Osaka, Japan). For antibody information, see Table **S1**  Supporting Information  Click here for additional data file
Genes (14): CLEC3A, CTSH, CYP2U1, DNASE2B, EIF3E, FAU, GINS1, HOXD11, HSD17B13, PTPRO, SLA, SNX16, SPINT1, SYT7

Column: CTM2-12-e1084-s002.xlsx-Sheet1-Unnamed_164
Caption: obtained using a Keyence BZ‐X700 microscope (Keyence, Osaka, Japan). For antibody information, see Table **S1**  Supporting Information  Click here for additional data file
Genes (14): ANXA2, AQP3, ARRDC2, BAG1, CALD1, CLEC7A, HNF4G, HSD17B7, PGM3, PLS3, PRDX3, RPSA2, RUNDC3A, SNX13

Column: CTM2-12-e1084-s002.xlsx-Sheet1-Unnamed_165
Caption: obtained using a Keyence BZ‐X700 microscope (Keyence, Osaka, Japan). For antibody information, see Table **S1**  Supporting Information  Click here for additional data file
Genes (13): ATF3, BCL11B, CASP2, CLIP2, HSPA1A, NSD3, PCP4, PSME2, RPL21, RPS7, SNX10, SPINK1, UGT1A6

Column: CTM2-12-e1084-s002.xlsx-Sheet1-Unnamed_166
Caption: obtained using a Keyence BZ‐X700 microscope (Keyence, Osaka, Japan). For antibody information, see Table **S1**  Supporting Information  Click here for additional data file
Genes (13): C2, CASP6, CLMP, COL27A1, DENND2C, FASN, HSPA1B, PSMA4, SFN, SLC29A2, SNRPE, STT3B, TK1

Column: CTM2-12-e1084-s002.xlsx-Sheet1-Unnamed_167
Caption: obtained using a Keyence BZ‐X700 microscope (Keyence, Osaka, Japan). For antibody information, see Table **S1**  Supporting Information  Click here for additional data file
Genes (13): ADIRF, CMC2, HSPA1L, IFT57, ITPKC, LIMCH1, LTF, OAZ1, RIN3, RPS2, SNRPB2, SOX15, SOX7

Column: CTM2-12-e1084-s002.xlsx-Sheet1-Unnamed_168
Caption: obtained using a Keyence BZ‐X700 microscope (Keyence, Osaka, Japan). For antibody information, see Table **S1**  Supporting Information  Click here for additional data file
Genes (13): ARFGEF3, CMTM8, GSTP1, HSPA6, ITGA6, MOGAT2, PAPPA, PROCR, QTGAL, SLC14A1, SNRNP70, ST6GAL1, TSC22D1

Column: CTM2-12-e1084-s002.xlsx-Sheet1-Unnamed_169
Caption: obtained using a Keyence BZ‐X700 microscope (Keyence, Osaka, Japan). For antibody information, see Table **S1**  Supporting Information  Click here for additional data file
Genes (14): BLOC1S1, BRME1, CCDC186, CNDP2, EDIL3, HBEGF, ICAM5, PIM3, RPL7A, RPL8, RPS21, SNRNP200, SPOCK2, TCEAL7

Column: CTM2-12-e1084-s002.xlsx-Sheet1-Unnamed_170
Caption: obtained using a Keyence BZ‐X700 microscope (Keyence, Osaka, Japan). For antibody information, see Table **S1**  Supporting Information  Click here for additional data file
Genes (13): ACTC1, BHLHE40, CD93, CNKSR1, HM13, IER5, IRF6, KIF5C, MT-CO3, PLEKHG5, SNED1, SNRK, SYP

Column: CTM2-12-e1084-s002.xlsx-Sheet1-Unnamed_171
Caption: obtained using a Keyence BZ‐X700 microscope (Keyence, Osaka, Japan). For antibody information, see Table **S1**  Supporting Information  Click here for additional data file
Genes (13): CAPNS2, CLDN11, CNFN, CNOT3, HOXB13, IFT57, LCN2, PHLDA2, PLA2G7, PSMA2, RPS15, SMYD4, TMPRSS11E

Column: CTM2-12-e1084-s002.xlsx-Sheet1-Unnamed_172
Caption: obtained using a Keyence BZ‐X700 microscope (Keyence, Osaka, Japan). For antibody information, see Table **S1**  Supporting Information  Click here for additional data file
Genes (14): CAPN2, CCDC160, CNTNAP1, CYCS, EFNB1, GTF3C6, HMGCS1, HMMR, IGF2, NAB1, RPS15A, SINHCAF, SMOX, SV2A

Column: CTM2-12-e1084-s002.xlsx-Sheet1-Unnamed_173
Caption: obtained using a Keyence BZ‐X700 microscope (Keyence, Osaka, Japan). For antibody information, see Table **S1**  Supporting Information  Click here for additional data file
Genes (13): COA4, GALNT14, IL17RB, KCNH2, RPL12, RPL24, RPS8, SMO, SOX17, TAX1BP1, TES, TSPAN12, VSTM2L

Column: CTM2-12-e1084-s002.xlsx-Sheet1-Unnamed_174
Caption: obtained using a Keyence BZ‐X700 microscope (Keyence, Osaka, Japan). For antibody information, see Table **S1**  Supporting Information  Click here for additional data file
Genes (13): ALDH1L1, BMPER, COASY, CXADR, FTL, IL17RD, ITGA9, PLIN1, SMDT1, SMIM39, TAF1D, TAOK3, UNC13A

Column: CTM2-12-e1084-s002.xlsx-Sheet1-Unnamed_175
Caption: obtained using a Keyence BZ‐X700 microscope (Keyence, Osaka, Japan). For antibody information, see Table **S1**  Supporting Information  Click here for additional data file
Genes (13): ATF4, COG3, DEGS1, GRM7, IL36R, MORN3, PAPSS1, POSTN, PPP2R2B, PSMA1, PTPN21, RPL35, SMG1

Column: CTM2-12-e1084-s002.xlsx-Sheet1-Unnamed_176
Caption: obtained using a Keyence BZ‐X700 microscope (Keyence, Osaka, Japan). For antibody information, see Table **S1**  Supporting Information  Click here for additional data file
Genes (14): BAZ2B, COG5, DOCK3, EEF1D, GJB6, IL20RA, LINGO1, P4HB, PAK6, PSMB2, SMCO4, TKT, TMPRSS3, UBE2D3

Column: CTM2-12-e1084-s002.xlsx-Sheet1-Unnamed_177
Caption: obtained using a Keyence BZ‐X700 microscope (Keyence, Osaka, Japan). For antibody information, see Table **S1**  Supporting Information  Click here for additional data file
Genes (13): COG7, GPR87, IL27RA, KRTCAP2, OAS2, PGC, PLAG1, RAET1E, RPL15, SMAP1, TFAP4, TMEM87A, WNT7A

Column: CTM2-12-e1084-s002.xlsx-Sheet1-Unnamed_178
Caption: obtained using a Keyence BZ‐X700 microscope (Keyence, Osaka, Japan). For antibody information, see Table **S1**  Supporting Information  Click here for additional data file
Genes (13): COL14A1, EIF2AK2, ENDOD1, HLA-E, IL2RB, INPP5D, KIF1A, MAP3K5, NPPA, REL, SLC2A9, SLTM, UHRF1

Column: CTM2-12-e1084-s002.xlsx-Sheet1-Unnamed_179
Caption: obtained using a Keyence BZ‐X700 microscope (Keyence, Osaka, Japan). For antibody information, see Table **S1**  Supporting Information  Click here for additional data file
Genes (14): ADISSP, ANPEP, COL5A1, DUSP1, FHL2, GOLGA4, H2AC21, IL34, KIF5B, MAFF, MYT1, RPL8, SLK, TPM2

Column: CTM2-12-e1084-s002.xlsx-Sheet1-Unnamed_180
Caption: obtained using a Keyence BZ‐X700 microscope (Keyence, Osaka, Japan). For antibody information, see Table **S1**  Supporting Information  Click here for additional data file
Genes (14): CDC45, COL5A2, GLRX2, HLA-DMA, INS-IGF2, KCNMA1, RASL10B, RMI1, RPL39, RPS4Y1, SH3BGRL3, SLC23A1, SLCO4C1, UTS2

Column: CTM2-12-e1084-s002.xlsx-Sheet1-Unnamed_181
Caption: obtained using a Keyence BZ‐X700 microscope (Keyence, Osaka, Japan). For antibody information, see Table **S1**  Supporting Information  Click here for additional data file
Genes (14): ADCY3, BEX3, CLDN9, COL6A3, DDX5, GNPTAB, H2AC6, HOXD1, INSIG1, LUZP1, NHERF2, OBSCN, PBX1, TTC39A

Column: CTM2-12-e1084-s002.xlsx-Sheet1-Unnamed_182
Caption: obtained using a Keyence BZ‐X700 microscope (Keyence, Osaka, Japan). For antibody information, see Table **S1**  Supporting Information  Click here for additional data file
Genes (14): ADGRF1, COPS7A, FBXO17, IQSEC3, LAP3, PCDH7, SLC1A3, SLC4A7, SNCA, SRSF2, TACSTD2, TMEM145, TOMM7, TRPM8

Column: CTM2-12-e1084-s002.xlsx-Sheet1-Unnamed_183
Caption: obtained using a Keyence BZ‐X700 microscope (Keyence, Osaka, Japan). For antibody information, see Table **S1**  Supporting Information  Click here for additional data file
Genes (14): ANXA11, CENPF, COL8A2, COQ2, EZR, HENMT1, ITGAL, MEGF10, MYL12A, PSMA7, RPLP1, SLC45A4, SYNE2, TGFB1I1

Column: CTM2-12-e1084-s002.xlsx-Sheet1-Unnamed_184
Caption: obtained using a Keyence BZ‐X700 microscope (Keyence, Osaka, Japan). For antibody information, see Table **S1**  Supporting Information  Click here for additional data file
Genes (14): ATP5MF, BBLN, CAV2, CCDC83, COQ4, COXFA4L3, FAM3C, IFITM3, ITGAM, MAPKBP1, RPS19, SCAMP2, SLC45A3, SPACA4

Column: CTM2-12-e1084-s002.xlsx-Sheet1-Unnamed_185
Caption: obtained using a Keyence BZ‐X700 microscope (Keyence, Osaka, Japan). For antibody information, see Table **S1**  Supporting Information  Click here for additional data file
Genes (14): ATP5MC3, B4GALNT4, CEP72, CHD9, CORO1B, DLX5, FAU, ITGB2, PLEKHG5, PRLR, PTPN2, RPS6, SLC44A4, UBXN4

Column: CTM2-12-e1084-s002.xlsx-Sheet1-Unnamed_186
Caption: obtained using a Keyence BZ‐X700 microscope (Keyence, Osaka, Japan). For antibody information, see Table **S1**  Supporting Information  Click here for additional data file
Genes (14): CDC14B, CPA3, GJB4, HDLBP, HIPK2, KCNN2, KRTAP5-2, NFKBIA, RPL23, RPL3, SELENOM, SLC44A3, SLC4A4, WNT4

Column: CTM2-12-e1084-s002.xlsx-Sheet1-Unnamed_187
Caption: obtained using a Keyence BZ‐X700 microscope (Keyence, Osaka, Japan). For antibody information, see Table **S1**  Supporting Information  Click here for additional data file
Genes (13): ACTR3, CPEB3, DEPDC1, EIF3F, EVA1A, HLA-G, ITGA6, KRT18, MACF1, SLC44A1, SSR3, TBC1D1, TP53INP2

Column: CTM2-12-e1084-s002.xlsx-Sheet1-Unnamed_188
Caption: obtained using a Keyence BZ‐X700 microscope (Keyence, Osaka, Japan). For antibody information, see Table **S1**  Supporting Information  Click here for additional data file
Genes (14): AEBP1, APAF1, CPNE4, EEF2, FAM3B, GBP1, HOOK2, KL, LGALS9, NRXN3, RPL27, RPL41, SLC40A1, SVEP1

Column: CTM2-12-e1084-s002.xlsx-Sheet1-Unnamed_189
Caption: obtained using a Keyence BZ‐X700 microscope (Keyence, Osaka, Japan). For antibody information, see Table **S1**  Supporting Information  Click here for additional data file
Genes (13): ARHGDIB, CLDN16, CPNE5, HOXB3, KNSTRN, LSR, MARCKS, MICOS10, MYOC, PIM3, SLC16A2, SLC39A8, VPS26A

Column: CTM2-12-e1084-s002.xlsx-Sheet1-Unnamed_190
Caption: obtained using a Keyence BZ‐X700 microscope (Keyence, Osaka, Japan). For antibody information, see Table **S1**  Supporting Information  Click here for additional data file
Genes (13): CREB3L4, HNRNPH1, KRT14, NFKBIA, OAT, ROBO2, RPL26, SLC35A3, SOAT1, SP140, ST6GALNAC4, UBE2S, ZNF320

Column: CTM2-12-e1084-s002.xlsx-Sheet1-Unnamed_191
Caption: obtained using a Keyence BZ‐X700 microscope (Keyence, Osaka, Japan). For antibody information, see Table **S1**  Supporting Information  Click here for additional data file
Genes (13): ADRA1D, CNTF, CRELD1, FAM3C, KCNK1, KRT80, PLA1A, PPA1, PTPRF, RPS11, S100PBP, SLC35A1, TMEM158

Column: CTM2-12-e1084-s002.xlsx-Sheet1-Unnamed_192
Caption: obtained using a Keyence BZ‐X700 microscope (Keyence, Osaka, Japan). For antibody information, see Table **S1**  Supporting Information  Click here for additional data file
Genes (11): AGTRAP, CALR, CLEC2B, CRNKL1, EIF3E, IGFBP4, LAIR1, RNF213, SLC34A2, SLC9A9, VCAN

Column: CTM2-12-e1084-s002.xlsx-Sheet1-Unnamed_193
Caption: obtained using a Keyence BZ‐X700 microscope (Keyence, Osaka, Japan). For antibody information, see Table **S1**  Supporting Information  Click here for additional data file
Genes (13): CSAD, DYNLL1, GLTP, GPATCH1, LCP2, PCYT1B, RPL13A, RPL35A, SLC25A48, TCEAL3, TMEM125, TMEM40, UPP1

Column: CTM2-12-e1084-s002.xlsx-Sheet1-Unnamed_194
Caption: obtained using a Keyence BZ‐X700 microscope (Keyence, Osaka, Japan). For antibody information, see Table **S1**  Supporting Information  Click here for additional data file
Genes (14): ADAT2, CNR1, CSF2RB, IRF2BP2, LGALS2, PPM1B, RPL29, SF3B2, SH2D2A, SH3BGRL3, SLC25A24, SMIM22, TMEFF2, TTC3

Column: CTM2-12-e1084-s002.xlsx-Sheet1-Unnamed_195
Caption: obtained using a Keyence BZ‐X700 microscope (Keyence, Osaka, Japan). For antibody information, see Table **S1**  Supporting Information  Click here for additional data file
Genes (12): BHLHE40, CLDN3, CSGALNACT2, DNAJA1, LLGL1, NEURL1, PGBD2, SLC25A10, SSR4, TLN1, TMEM238, UXS1

Column: CTM2-12-e1084-s002.xlsx-Sheet1-Unnamed_196
Caption: obtained using a Keyence BZ‐X700 microscope (Keyence, Osaka, Japan). For antibody information, see Table **S1**  Supporting Information  Click here for additional data file
Genes (14): ABAT, CELSR2, CTBS, HABP2, HIGD1A, LRP1, LRRD1, MYL6, NCS1, PIK3IP1, POMP, PTMA, SLC22A15, TSTD1

Column: CTM2-12-e1084-s002.xlsx-Sheet1-Unnamed_197
Caption: obtained using a Keyence BZ‐X700 microscope (Keyence, Osaka, Japan). For antibody information, see Table **S1**  Supporting Information  Click here for additional data file
Genes (12): ARTN, C16orf89, COL7A1, CTDSP1, ELOVL5, GBP2, H4C3, LRRD1, MT-ND6, NAV3, SLC16A11, TJP1

Column: CTM2-12-e1084-s002.xlsx-Sheet1-Unnamed_198
Caption: obtained using a Keyence BZ‐X700 microscope (Keyence, Osaka, Japan). For antibody information, see Table **S1**  Supporting Information  Click here for additional data file
Genes (14): ACTN1, ATP5F1C, CDC7, CXCL12, KCNJ1, KRT34, LRRFIP2, MYOF, NFE2L2, RAB2A, SLC12A6, SORL1, TMEM156, TSHZ2

Column: CTM2-12-e1084-s002.xlsx-Sheet1-Unnamed_199
Caption: obtained using a Keyence BZ‐X700 microscope (Keyence, Osaka, Japan). For antibody information, see Table **S1**  Supporting Information  Click here for additional data file
Genes (14): AKAP9, CYB561, DUSP1, KCNJ15, KDELR3, LRRN3, RBM48, RPS21, RPS27, SLC12A2, SRGN, TIE1, UBA52, WDR76

Column: CTM2-12-e1084-s002.xlsx-Sheet1-Unnamed_200
Caption: obtained using a Keyence BZ‐X700 microscope (Keyence, Osaka, Japan). For antibody information, see Table **S1**  Supporting Information  Click here for additional data file
Genes (13): BRD2, C17orf67, C1orf115, CYB561D2, INHBA, KRT6A, LSS, PLP2, PPM1K, PTBP1, SARAF, SELENOM, SIX1

Column: CTM2-12-e1084-s002.xlsx-Sheet1-Unnamed_201
Caption: obtained using a Keyence BZ‐X700 microscope (Keyence, Osaka, Japan). For antibody information, see Table **S1**  Supporting Information  Click here for additional data file
Genes (14): CDK6, CNST, CYB5D1, DDT, FGF1, HLA-A, LDHB, LTB, MT-CO3, NGF, NTF3, RPL5, SIPA1L3, TSPAN1

Column: CTM2-12-e1084-s002.xlsx-Sheet1-Unnamed_202
Caption: obtained using a Keyence BZ‐X700 microscope (Keyence, Osaka, Japan). For antibody information, see Table **S1**  Supporting Information  Click here for additional data file
Genes (12): CYGB, EIF1, FBP1, GPER1, LAMP2, LY86, ORC1, PLXNA1, PTPRE, RPL23A, SHISA5, TUBB4B

Column: CTM2-12-e1084-s002.xlsx-Sheet1-Unnamed_203
Caption: obtained using a Keyence BZ‐X700 microscope (Keyence, Osaka, Japan). For antibody information, see Table **S1**  Supporting Information  Click here for additional data file
Genes (12): AR, CYLD, LAPTM4A, LGALS1, LZTS1, NABP1, NOP53, RPL27A, RPLP0, SHB, SLC25A5, UGT1A3

Column: CTM2-12-e1084-s002.xlsx-Sheet1-Unnamed_204
Caption: obtained using a Keyence BZ‐X700 microscope (Keyence, Osaka, Japan). For antibody information, see Table **S1**  Supporting Information  Click here for additional data file
Genes (13): ANXA1, ARGLU1, CYP39A1, EPHX2, GALM, GFPT1, GNG4, MAGIX, NECTIN1, OIP5, SH3PXD2A, TIMP3, TRIP6

Column: CTM2-12-e1084-s002.xlsx-Sheet1-Unnamed_205
Caption: obtained using a Keyence BZ‐X700 microscope (Keyence, Osaka, Japan). For antibody information, see Table **S1**  Supporting Information  Click here for additional data file
Genes (12): CD81, CYP51A1, DDR1, ENO1, LTBP4, MAOA, NT5DC2, PSMD8, RFC5, RPL28, SH2D4A, SLC44A4

Column: CTM2-12-e1084-s002.xlsx-Sheet1-Unnamed_206
Caption: obtained using a Keyence BZ‐X700 microscope (Keyence, Osaka, Japan). For antibody information, see Table **S1**  Supporting Information  Click here for additional data file
Genes (13): ARPC2, CYTH1, KRTAP12-4, MAP1A, MYOF, PARM1, PFKM, PTMA, SFI1, THOC2, TNRC6B, TTN, ZNF219

Column: CTM2-12-e1084-s002.xlsx-Sheet1-Unnamed_207
Caption: obtained using a Keyence BZ‐X700 microscope (Keyence, Osaka, Japan). For antibody information, see Table **S1**  Supporting Information  Click here for additional data file
Genes (13): AMH, ARHGAP23, DCHS1, MAP3K11, MT-ND3, PPCS, PRDX2, SETX, SRSF7, TNFRSF19, TRMT1, TUBB4B, XAF1

Column: CTM2-12-e1084-s002.xlsx-Sheet1-Unnamed_208
Caption: obtained using a Keyence BZ‐X700 microscope (Keyence, Osaka, Japan). For antibody information, see Table **S1**  Supporting Information  Click here for additional data file
Genes (13): CYP2C8, DCXR, DNAJC10, GPR37L1, H2AZ1, MAP3K15, NCOA7, NPM1, RBM25, RPL10A, SETBP1, SSH1, TULP4

Column: CTM2-12-e1084-s002.xlsx-Sheet1-Unnamed_209
Caption: obtained using a Keyence BZ‐X700 microscope (Keyence, Osaka, Japan). For antibody information, see Table **S1**  Supporting Information  Click here for additional data file
Genes (12): BASP1, CSF1, DDHD1, DUSP8, FXYD5, GRIN2A, KRTAP13-2, LAMB1, MAP4K1, RACK1, SESTD1, YBX1

Column: CTM2-12-e1084-s002.xlsx-Sheet1-Unnamed_210
Caption: obtained using a Keyence BZ‐X700 microscope (Keyence, Osaka, Japan). For antibody information, see Table **S1**  Supporting Information  Click here for additional data file
Genes (12): DDIT4, DHRS3, DSC3, HNRNPDL, MAD2L2, MASP2, NEDD9, PLTP, RPS21, SERPINB6, TCEA3, UGT2B15

Column: CTM2-12-e1084-s002.xlsx-Sheet1-Unnamed_211
Caption: obtained using a Keyence BZ‐X700 microscope (Keyence, Osaka, Japan). For antibody information, see Table **S1**  Supporting Information  Click here for additional data file
Genes (13): AQP3, CACFD1, CDCA7, DDR2, LIFR, MATN2, RASIP1, RPL18A, RPS8, SERINC5, SH3GLB2, TBC1D10B, TPM4

Column: CTM2-12-e1084-s002.xlsx-Sheet1-Unnamed_212
Caption: obtained using a Keyence BZ‐X700 microscope (Keyence, Osaka, Japan). For antibody information, see Table **S1**  Supporting Information  Click here for additional data file
Genes (12): CTLA4, DDTL, GLUL, MEAF6, MFSD6L, NEDD1, PDLIM4, PROCR, RPL37A, RPL7A, SERINC3, THUMPD1

Column: CTM2-12-e1084-s002.xlsx-Sheet1-Unnamed_213
Caption: obtained using a Keyence BZ‐X700 microscope (Keyence, Osaka, Japan). For antibody information, see Table **S1**  Supporting Information  Click here for additional data file
Genes (13): CAV2, DENND2A, GMPR, GPR174, H3-3B, HEBP2, LURAP1, MEOX1, NECTIN1, NOP53, RNF168, RPS27, SENP6

Column: CTM2-12-e1084-s002.xlsx-Sheet1-Unnamed_214
Caption: obtained using a Keyence BZ‐X700 microscope (Keyence, Osaka, Japan). For antibody information, see Table **S1**  Supporting Information  Click here for additional data file
Genes (13): CCNL1, FAM177A1, KIF23, KIRREL1, LY6G5B, MFAP4, MT-ND1, PGCKA1, PPA1, SELENBP1, TPT1, TTYH2, WHRN

Column: CTM2-12-e1084-s002.xlsx-Sheet1-Unnamed_215
Caption: obtained using a Keyence BZ‐X700 microscope (Keyence, Osaka, Japan). For antibody information, see Table **S1**  Supporting Information  Click here for additional data file
Genes (13): AMOTL1, ASAP3, DHCR24, LASP1, MFAP5, QSOX2, RPL35, RPL37A, RPS5, SECISBP2L, TMBIM6, TXNIP, WNT3A

Column: CTM2-12-e1084-s002.xlsx-Sheet1-Unnamed_216
Caption: obtained using a Keyence BZ‐X700 microscope (Keyence, Osaka, Japan). For antibody information, see Table **S1**  Supporting Information  Click here for additional data file
Genes (13): CCNA2, DHPS, EIF4A1, FBXO10, GJC2, LMO7, MFNG, RAN, RPS3A, SDHA, SLITRK5, SNAI2, TUSC3

Column: CTM2-12-e1084-s002.xlsx-Sheet1-Unnamed_217
Caption: obtained using a Keyence BZ‐X700 microscope (Keyence, Osaka, Japan). For antibody information, see Table **S1**  Supporting Information  Click here for additional data file
Genes (12): BRINP3, C4orf46, CD44, DHRSX, ELF3, HNRNPF, KRT17, MLX, RPS10-NUDT3, SDF4, ST6GAL1, TMEM79

Column: CTM2-12-e1084-s002.xlsx-Sheet1-Unnamed_218
Caption: obtained using a Keyence BZ‐X700 microscope (Keyence, Osaka, Japan). For antibody information, see Table **S1**  Supporting Information  Click here for additional data file
Genes (13): ARF6, CEBPB, COMMD6, DHTKD1, FCGRT, ISM2, KIF5C, MAP7D3, MLXIPL, PSMA4, RPL38, SCPEP1, SSBP4

Column: CTM2-12-e1084-s002.xlsx-Sheet1-Unnamed_219
Caption: obtained using a Keyence BZ‐X700 microscope (Keyence, Osaka, Japan). For antibody information, see Table **S1**  Supporting Information  Click here for additional data file
Genes (12): CCDC93, DEK, DHX57, FABP5, FUS, KIF21A, MME, PTP4A3, RPL18, RPL37, RPS13, SCNN1A

Column: CTM2-12-e1084-s002.xlsx-Sheet1-Unnamed_220
Caption: obtained using a Keyence BZ‐X700 microscope (Keyence, Osaka, Japan). For antibody information, see Table **S1**  Supporting Information  Click here for additional data file
Genes (13): CSNK2B, DDX21, DMWD, GREB1, H1-2, LGR6, MNDA, RPS5, SCARA3, SF3B1, SLC27A3, TRIP13, TRIR

Column: CTM2-12-e1084-s002.xlsx-Sheet1-Unnamed_221
Caption: obtained using a Keyence BZ‐X700 microscope (Keyence, Osaka, Japan). For antibody information, see Table **S1**  Supporting Information  Click here for additional data file
Genes (13): ATXN7, CLDN4, CYSTM1, DNAJB1, F12, HTRA1, MPZ, SCAMP2, SLC16A2, SLC7A5, SMCO4, SYNGR2, TRA2B
